Gene lists read by software from the paper's tables and supplementary files (Rummagene). Names were converted to human gene symbols, whatever the organism studied; row order is not kept.

Genes (8): RETREG1, TAX1BP1, CALCOCO2, OPTN, AMBRA1, NBR1, BNIP3, FUNDC1
Column: ijms-21-03689.nxml--Name
Caption: including p62/SQSTM1, CALCOCO2/NDP52, NBR1, optineurin/OPTN, AMBRA1, BNIP3L/NIX, BNIP3, FUNDC1, TAXIBP1, cardiolipin, prohibitin-2/PHB-2, and FAM134B (**Table 3**)  Cargo adaptors involved in the selective autophagy in mammalsCargo Proteinsp62/SQSTM1NDP52NBR1OPTNAMBRA1BNIP3L/NIXBNIP3TAX1BP1FUNDC1CardiolipinProhibitin2FAM134B

Paper: PMC7279407
